Paper: PMC8477535 (part 8 of 25)
Gene lists read by software from the paper's tables and supplementary files (Rummagene). Names were converted to human gene symbols, whatever the organism studied; row order is not kept.

Column: 12943_2021_1419_MOESM10_ESM.xlsx-C17_Prolif-Unnamed_0; 12943_2021_1419_MOESM10_ESM.xlsx-C17_Prolif-Gene
Caption: 6 A, Table 1. T-cell subsets contained generally comparable cell counts in early-stage MF (**9**)  Additional file 10: Table S9
Genes (932): ABRACL, ACADVL, ACAP2, ACTA2, ACTB, ACTG1, ACTN4, ADA, ADAM19, ADGRG1, ADIRF, ADRB2, ADSL, ADSS2, AHNAK, AK3, AK4, AKR1B1, AKR1C3, ALDH2, ALDH3A1, ALDH3A2, ALDH7A1, ANGPTL4, ANK3, ANKRD28, ANLN, ANO1, ANP32A, ANXA2, ANXA6, ANXA8, ANXA8L1, AOPEP, AP1M1, AP3M2, APBB1IP, APCDD1, APLP2, APOE, APPL1, AQP3, ARHGAP15, ARHGAP25, ARHGAP4, ARHGDIB, ARHGEF12, ARHGEF6, ARID5B, ARL3, ARL4D, ARMC2, ARPC1B, ARPC5L, ARRB2, ASPM, ATF3, ATF5, ATIC, ATP1A1, ATP1B1, ATP1B3, ATP2B4, ATP5F1D, ATP5F1E, ATP5ME, AUTS2, B2M, B4GALT1, BAG1, BAIAP2, BAIAP3, BATF3, BCAP29, BCL11A, BGN, BHLHE40, BIN1, BIN2, BLVRB, BMP1, BST2, BTG3, BUD23, C12orf57, C19orf33, C1R, C1orf21, CA12, CA2, CADM1, CALD1, CALML3, CALML5, CALR, CAMK4, CAMTA1, CAPG, CAPZB, CARD19, CARHSP1, CAST, CAV1, CAV2, CAVIN1, CAVIN3, CBR1, CBX3, CCDC107, CCDC167, CCDC47, CCDC6, CCDC85B, CCL1, CCL2, CCL27, CCL3, CCL4, CCND1, CCR7, CD109, CD151, CD247, CD27, CD28, CD37, CD3D, CD3E, CD3G, CD47, CD48, CD5, CD52, CD58, CD59, CD63, CD74, CD79A, CD81, CD84, CD8A, CD9, CDC20, CDC42EP1, CDC45, CDC50A, CDCA7, CDCP1, CDH1, CDH3, CDK1, CDK6, CDKN1A, CELF2, CENPF, CENPM, CENPU, CENPW, CEP55, CHAF1B, CHCHD2, CHCHD3, CIRBP, CISD1, CKAP2, CKB, CKS2, CLCA2, CLDN1, CLEC2B, CLIC4, CLSTN1, CLTB, CMPK1, CNIH1, COA3, COL17A1, COL18A1, COL7A1, COMTD1, CORO1A, CORO1B, COX6A1, COXFA4L2, COXFA4L3, CPNE2, CPNE3, CRABP2, CRIP2, CRYAB, CSF1, CSF2, CSK, CSNK1A1, CSRP2, CST3, CSTA, CSTB, CTLA4, CTNNA1, CTNND1, CTSD, CTSW, CXADR, CXCL14, CXCR4, CYB5R1, CYBA, CYC1, CYLD, CYRIB, CYTIP, DAAM1, DAPL1, DBI, DBNL, DCN, DCTPP1, DDT, DEGS1, DEK, DESI2, DGKA, DHCR24, DMKN, DNAJB1, DNAJC1, DOK2, DSC2, DSC3, DSG1, DSG3, DSP, DST, DSTN, DUSP1, DUSP14, DUSP23, DYNLL1, DYNLT1, ECT2, EEF1A1, EFNA1, EFNB1, EGFR, EGLN3, EGR1, EHF, EI24, EIF3H, ELL2, ELP5, EMP1, EMP2, EPB41, EPHX2, ETS2, EVI2B, EVL, F12, F2R, FABP5, FABP7, FAM107B, FAM174C, FAM177A1, FAT1, FBLN7, FBXW7, FCMR, FERMT1, FERMT3, FGD3, FGFBP1, FGFR1, FGFR3, FHL2, FKBP2, FKBP5, FLI1, FNDC3B, FOS, FOSB, FUS, FXYD3, FXYD5, FYB1, FYN, GADD45B, GADD45GIP1, GALM, GAS2L1, GATM, GBP2, GCHFR, GGH, GIMAP2, GIMAP4, GIMAP6, GIMAP7, GINS2, GIT2, GJA1, GJB2, GJB3, GLB1, GLS, GLTP, GLUD1, GMFG, GNA15, GNB2, GNB4, GNG12, GNG13, GNG4, GNLY, GOLGA2, GOLIM4, GPI, GPNMB, GPR174, GPRIN3, GPSM2, GPSM3, GRN, GSTA4, GSTK1, GSTM1, GSTM3, GSTO1, GSTP1, GTSE1, GTSF1, GUK1, GYPC, GZMA, GZMB, GZMH, GZMM, H1-1, H1-4, H2AC12, H2AC17, H2AC20, H2AZ2, HACD2, HAGH, HCFC1R1, HCLS1, HDGF, HEBP2, HECTD1, HIF1A, HIGD1A, HILPDA, HLA-B, HLA-C, HLA-DRB1, HMG20B, HMGN5, HNRNPA1, HNRNPA2B1, HNRNPAB, HNRNPK, HOPX, HOXC10, HPGD, HSD17B11, HSPA1A, HSPA1B, HSPA2, HSPA8, HSPB1, HSPB8, HVCN1, ICA1, ICAM3, ICOS, ID1, ID2, IDH2, IER2, IER3, IER5, IFI27, IFITM1, IFITM2, IFITM3, IFNG, IFNGR1, IGFBP3, IGFBP5, IGFBP7, IGFL1, IGFL2, IKZF2, IL10RB, IL16, IL18, IL1RN, IL20RB, IL26, IL27RA, IL2RA, IL2RG, IL6R, IL7R, IMPA2, INSIG1, INTS6, IRF1, IRF6, ISG15, ISG20, ITGA1, ITGA2, ITGA6, ITGAL, ITGAV, ITGB1, ITGB2, ITGB4, ITM2A, ITM2B, ITPR1, ITPR2, JAG1, JAK1, JOSD2, JUN, JUNB, JUND, JUP, KCTD1, KDELR2, KDM5B, KDSR, KIF20B, KIR2DL1, KIR2DL3, KIR2DL4, KIR3DL2, KLF10, KLF4, KLF5, KLHL42, KLK10, KLK11, KRT1, KRT10, KRT14, KRT15, KRT16, KRT17, KRT2, KRT5, KRT6A, KRT6B, KRT6C, KRT81, KRT86, KRTCAP2, KRTDAP, KTN1, LAD1, LAMP1, LAMP2, LAPTM4A, LAPTM5, LAT, LBH, LCK, LCP1, LCP2, LDAF1, LDHB, LEF1, LGALS1, LGALS3, LGALS7, LGALS7B, LGALS9, LIMA1, LIMD2, LIME1, LIMS2, LMNA, LMNB2, LRRFIP1, LRRFIP2, LRRN3, LTB, LTBR, LTF, LURAP1L, LY6D, LY6E, LY9, LYPD3, MAD1L1, MAF, MAFB, MAL, MAP1B, MAP3K8, MAP4K1, MAPK13, MARCKS, MAST4, MAT2B, MCM2, MCM3, MCM5, MCM7, MDH2, MEF2C, METTL9, MFHAS1, MFNG, MFSD2A, MGMT, MGST3, MIB2, MICOS13, MIDN, MIF, MKI67, MLF2, MMP28, MOXD1, MPST, MPZL2, MRPL43, MT-CO2, MT-ND2, MT-ND4L, MT1X, MTCH1, MTSS1, MX1, MYL12B, MYO1E, MYOF, MZT2A, MZT2B, NBAS, NCKAP1L, NDFIP2, NDUFA11, NDUFA3, NDUFAF8, NDUFB1, NEDD8, NENF, NFE2L2, NFIA, NFIB, NFIC, NFKBIA, NFKBIZ, NICOL1, NINJ2, NIPSNAP1, NKG7, NMU, NPC2, NPM1, NR3C1, NR4A1, NRROS, NSG1, NT5C, NTRK2, NUCKS1, NUDT4, NUDT8, NUPR1, NUTF2, OAT, OPTN, OSTF1, P4HA2, P4HB, PABPC1, PAGE5, PALLD, PALMD, PASK, PCBP1, PDIA3, PDLIM1, PDLIM4, PDLIM5, PDZK1IP1, PERP, PGM2L1, PHGDH, PHLDA1, PHLDA2, PHPT1, PIM1, PIM2, PIM3, PKM, PKP1, PKP3, PLAAT4, PLAU, PLEC, PLEK, PLEKHA1, PLIN3, PLP2, PLS3, PLTP, POLD2, POLR2L, POSTN, PPDPF, PPFIBP1, PPIA, PPIC, PPIF, PPM1G, PPP1R15A, PPP1R2, PPP4R1, PRC1, PRDX5, PRDX6, PRELID1, PRF1, PRG4, PRKACB, PRKCB, PRKCH, PRKX, PRNP, PRPS1, PRR13, PRRG4, PRXL2A, PSAP, PSMB10, PSMB5, PSME2, PTGR1, PTHLH, PTMS, PTPN13, PTPN6, PTPN7, PTPRC, PTPRCAP, PTPRF, PTPRN2, PTTG1, PUDP, PYHIN1, RAB13, RAB18, RAB25, RAB34, RAB38, RAB5IF, RABAC1, RAC1, RAC2, RALBP1, RALY, RARG, RB1, RBM17, RBM33, RBMS1, RBMX, RCN2, RCSD1, RDH10, RELB, RGCC, RHOB, RHOC, RHOF, RHOH, RILPL2, RIPOR2, RNASET2, RND3, RNF141, RNPS1, ROBO1, RPL13, RPL13A, RPL21, RPL22L1, RPL23A, RPL24, RPL27A, RPL30, RPL31, RPL35, RPL37, RPL37A, RPL38, RPL4, RPL41, RPL6, RPL7, RPS15A, RPS18, RPS20, RPS21, RPS25, RPS26, RPS27, RPS27A, RPS29, RPS4X, RPS4Y1, RPS6, RRBP1, RTKN2, RTL8C, RTN4, RUNX3, S100A10, S100A11, S100A13, S100A14, S100A16, S100A2, S100A6, S100A7, S100A8, S100A9, SAC3D1, SACK1D, SAMHD1, SARAF, SASH3, SBSN, SCCPDH, SCML4, SDC1, SDC4, SEC11C, SEC61B, SELENOM, SELENOP, SELENOS, SELENOW, SELL, SELPLG, SEPTIN1, SEPTIN10, SEPTIN6, SEPTIN9, SERPINB13, SERPINB2, SERPINB3, SERPINB4, SERPINB5, SERPINB9, SERPINH1, SFN, SH3KBP1, SHMT2, SIRPG, SIT1, SKAP1, SLA, SLAMF6, SLBP, SLC16A3, SLC1A4, SLC1A5, SLC25A1, SLC25A6, SLC27A2, SLC2A1, SLC38A2, SLC39A6, SLC44A1, SLC7A1, SLC7A5, SLC9A9, SLFN5, SMIM14, SMPDL3A, SNAI2, SNRPA, SNX20, SNX3, SOCS1, SOCS3, SOD1, SOD2, SOX15, SOX4, SPAG9, SPARC, SPARCL1, SPINK5, SPINT2, SPNS1, SPOCK2, SPPL2A, SPTSSA, SQLE, SRD5A1, SRGN, SRRT, ST7, STARD3NL, STOM, STUB1, SUSD4, SVIL, SYNE2, SYNGR2, SYTL2, SYTL3, TACSTD2, TAF7, TAGLN, TAX1BP3, TBC1D10C, TC2N, TCF4, TCF7, TENT5B, TESC, TESPA1, TFAP2A, TFAP2C, THBD, TIAM1, TIGIT, TIMM10, TIMP1, TINCR, TJP1, TM4SF1, TMBIM1, TMED4, TMEM14A, TMEM160, TMEM243, TMEM45A, TMOD3, TMSB10, TMSB4X, TNFRSF12A, TNFRSF14, TNFRSF18, TNFRSF19, TNFRSF1A, TNFRSF4, TNFSF10, TNFSF11, TNFSF8, TNIK, TNS3, TNS4, TOX, TP53AIP1, TP63, TPBG, TPM1, TPM4, TPPP3, TPR, TPT1, TRAF3IP3, TRAT1, TRIB2, TRIM29, TSC22D3, TSEN34, TSEN54, TSPO, TUBA1A, TUBA1B, TUBB, TUBB2A, TUBB4B, TUBB6, TXN, TXNDC17, TYMP, TYMS, UBE2C, UBE2F, UBE2I, UBE2L6, UBE2S, UBR4, UBXN4, UCP2, UQCRC1, UQCRC2, VAPA, VDAC3, VSNL1, WAS, WDFY2, WDR1, WEE1, WFDC5, WIPF1, WLS, WNT3, XCL1, YBX3, YWHAH, YY1, ZAP70, ZC3H12A, ZC3HAV1, ZFAND5, ZFP36L1, ZFYVE21, ZG16B, ZMIZ1, ZNF331, ZNF385A, ZNF511, ZNG1A, ZNG1E, ZYX

Column: 12943_2021_1419_MOESM10_ESM.xlsx-C18_LEC-Unnamed_0; 12943_2021_1419_MOESM10_ESM.xlsx-C18_LEC-Gene
Caption: 6 A, Table 1. T-cell subsets contained generally comparable cell counts in early-stage MF (**9**)  Additional file 10: Table S9
Genes (210): ADAMTS4, ADAMTS9, ADIRF, AGTRAP, AKR1C3, ALDOA, ANGPT2, ANXA2, ANXA4, ANXA5, AP1S1, AP2M1, APOD, APP, ARF1, ART4, ATP5F1B, ATP5F1D, ATP5F1E, BBLN, BCAP31, BRK1, BSG, BST2, CALM2, CALR, CAPZB, CAV1, CCL21, CCND1, CD151, CD34, CD63, CD82, CD99, CDC37, CFH, CLDN5, CLEC2B, CLIC1, CNBP, COX7A1, CRIP1, CRIP2, CSRP1, CTSB, CYB5R3, CYP46A1, DCTN2, DDIT4, DFFA, DNASE1L3, DRG1, EBPL, EDF1, EEF1A1, EIF3G, EML4, ENG, FABP4, FABP5, FAM174C, FDPS, FKBP1A, FSCN1, FSTL3, FXYD6, GABARAP, GALNT18, GAPDH, GIMAP4, GIMAP7, GIMAP8, GLT8D2, GMFG, GNG11, GNLY, GPM6A, GPX4, GRN, HES4, HLA-A, HSPA8, ID3, IDH3G, IFI35, IFI6, IFIT1, IFIT3, IGFBP5, ISG15, ITM2B, JAK1, JUP, KBTBD4, KDELR1, KDELR2, KLF6, KRT10, LAPTM5, LDB2, LDOC1, LGALS1, LGALS3, LGALS9, LMNA, LTAP1, LXN, LY6E, MAGED2, MARCKSL1, MED4, MGLL, MGP, MMRN1, MPG, MPV17, MRFAP1, MT-ATP6, MT-ND4L, MT1X, MX1, MX2, MYADM, MYG1, MYL12B, MYOF, NAA38, NDUFA8, NDUFAF8, NDUFS7, NFKBIA, NICOL1, NOP53, NOX4, NUDT4, OAS1, PEF1, PGAM1, PKM, PLAC9, PLD3, PLPP2, POLR2E, PPP1CA, PPP1R7, PPP2R1A, PRCP, PRDX5, PRELID1, PRSS23, PSAP, PSMC1, PSME1, PSMF1, PTMS, PTPRE, PTTG1IP, RAC1, RCN2, RPL17, RPL26, RPL3, RPL41, RPS10, RPS27A, RPS29, RPS3, S100A13, S100A16, S100A2, SARAF, SCAND1, SEC31A, SERPING1, SH3BGRL, SLC43A3, SNAP23, SNCA, SPARC, SRPX, ST13, TAGLN2, TBCB, TEX264, THBD, THY1, TM4SF1, TM4SF18, TMBIM6, TMED3, TMED9, TMEM14C, TMEM204, TMSB4X, TRAPPC1, TUBA1A, TUBA1B, TUBB4B, TUFM, TWF2, UBE2I, UBE2L6, UBTD1, URM1, VAT1, VIM, VWF, ZNF410, ZNF428

Column: 12943_2021_1419_MOESM10_ESM.xlsx-C19_BC-Unnamed_0; 12943_2021_1419_MOESM10_ESM.xlsx-C19_BC-Gene
Caption: 6 A, Table 1. T-cell subsets contained generally comparable cell counts in early-stage MF (**9**)  Additional file 10: Table S9
Genes (343): ACKR1, ACTN4, ADAR, ADIRF, AHNAK, ANXA1, ANXA11, ANXA2, ANXA5, AP1S2, AP2S1, APP, ARHGAP24, ARHGDIB, ARL4C, ATF3, ATF5, ATP1B3, ATP5F1D, BAG1, BANK1, BCL2A1, BCL3, BHLHE40, BID, BTG1, C12orf75, C5orf24, CALCRL, CALD1, CAPN2, CAST, CAVIN1, CBX6, CCDC88A, CCL14, CCL4, CCND2, CD37, CD47, CD52, CD59, CD63, CD69, CD74, CD79A, CD79B, CD82, CD9, CDKN1A, CISD2, CLEC10A, CLEC7A, CLIC2, CLTB, CORO1A, COTL1, COX5A, COX6A1, COX7B, COX8A, COXFA4L3, CPVL, CRIP1, CRIP2, CSF2RA, CSF2RB, CST3, CST7, CSTB, CTSC, CTSZ, CXCL10, CXCL14, CXCL16, CXCL9, CXCR4, DAZAP2, DBI, DMKN, DNAJC1, DPYSL2, DSP, DST, DSTN, DUSP2, DUSP4, DUSP5, EEF1A1, EEF1G, EEF2, EFHD2, EIF3E, EIF3F, ELOC, EMP1, EPAS1, ETS2, ETV3, FABP5, FAM174C, FCER1G, FCER2, FCMR, FCRLA, FKBP1A, FKBP2, FOS, FTH1, GADD45GIP1, GAS6, GNAQ, GNAS, GNB1, GNB2, GNB4, GNG5, GNLY, GRINA, GSN, GSTP1, GUK1, GZMB, HINT1, HLA-DQA1, HLA-DQB1, HMGN1, HSP90B1, HSPA1A, HSPB1, ID1, ID2, IER3, IFI27, IFITM3, IGF2R, IGFBP7, IL16, IL1B, IL4I1, IRF7, ITM2B, JAK1, JUND, KDELR2, KDM6B, KLF4, KRT1, KRT10, KRT14, KRT16, KRT17, KRT5, KRT6A, KRTDAP, KTN1, LAP3, LAPTM5, LAT, LDHA, LGALS1, LGALS3, LGALS7, LGALS7B, LIMD2, LMNA, LRRFIP1, LY6D, LYN, LYZ, MARCKSL1, MCL1, MCUB, MED13L, MGST3, MIF, MS4A1, MT-ND3, MT-ND4L, MT2A, MTCH1, MYL6, NABP1, NAMPT, NECTIN2, NET1, NFE2L2, NFKB1, NFKBIA, NFKBIZ, NICOL1, NKG7, NME2, NOP53, NOPCHAP1, NPM1, NR4A3, OPN3, PARP15, PCBP1, PDIA3, PERP, PFDN5, PFN1, PHLDA2, PIM3, PLAUR, PLEK, PLSCR1, PMP22, POLD4, POMP, POU2F2, PPA1, PPIB, PPM1G, PPP1R14A, PRELID1, PRSS23, PTMS, PTP4A2, PTPN6, PTPRCAP, PTPRE, RAB11FIP1, RAB31, RAC1, RAC2, RACK1, RALA, RALGPS2, RBM17, RELB, RGCC, RGS10, RHOH, RNF213, RPL10A, RPL12, RPL13, RPL13A, RPL14, RPL15, RPL18, RPL18A, RPL21, RPL23A, RPL26, RPL27A, RPL29, RPL3, RPL30, RPL32, RPL37, RPL37A, RPL38, RPL4, RPL5, RPL7A, RPL8, RPLP1, RPS14, RPS15A, RPS18, RPS2, RPS20, RPS21, RPS25, RPS26, RPS27, RPS29, RPS3, RPS4X, RPS4Y1, RPS6, RPS9, RPSA, RRBP1, RTN4, S100A10, S100A11, S100A2, S100A4, S100A6, S100A7, S100A8, S100A9, SAMHD1, SARAF, SAT1, SCT, SEC61B, SEC61G, SELE, SELENOS, SEM1, SERF2, SERPINB1, SERPINB4, SERPINB9, SFN, SH3BGRL3, SLAMF7, SLC15A4, SLC25A6, SLC7A5, SOCS3, SOD2, SOX4, SPAG9, SPARC, SPARCL1, SPCS3, SPHK1, SRGN, SRSF2, STOM, SUB1, SULF2, TBC1D4, TCL1A, TGFBR2, TIMP1, TM4SF1, TMSB10, TNFSF10, TPM2, TRAF3IP3, TRAF4, TSC22D3, TTC3, TXN, TXNIP, TYMP, TYROBP, UGCG, VAMP5, VIM, WARS1, XBP1, YBX1, YBX3, ZYX

Column: 12943_2021_1419_MOESM10_ESM.xlsx-C20_EC-2-Unnamed_0; 12943_2021_1419_MOESM10_ESM.xlsx-C20_EC-2-Gene
Caption: 6 A, Table 1. T-cell subsets contained generally comparable cell counts in early-stage MF (**9**)  Additional file 10: Table S9
Genes (111): ACTB, ACTG1, APOL3, ATP5F1D, BST2, BTN3A2, CD59, CD74, CD99, CFAP36, CLDN5, CMPK2, CRIP1, CX3CL1, DEPP1, DHX58, DMKN, ECSCR, EIF2AK2, EPSTI1, GIMAP4, GIMAP7, GIMAP8, GOLGA7, GPKOW, HERC6, HLA-A, HLA-C, HLA-DQB1, HLA-DRB5, HLA-E, ICAM2, IFI27, IFI35, IFI44, IFI44L, IFI6, IFIT1, IFIT2, IFIT3, IFITM1, IRF7, ISG15, ISG20, KRT10, KRT14, KRT2, KRT5, KXD1, LAP3, LGALS3BP, LGALS7, LGALS7B, LGALS9, LY6D, LY6E, MDK, MGLL, MT-ATP6, MT-ND1, MT-ND4L, MX1, MX2, NDUFA3, NFKBIA, NR1D1, OAS1, OAS2, OASL, PARP14, PDCD4, PPDPF, PRELID1, PSAP, PSMB8, PSME1, PTMS, RAC1, RIGI, RNASE1, RPL17, RPL26, RPL41, RPLP1, RPLP2, RPS13, RPS15A, RPS17, RPS27A, RPS8, RSAD2, S100A2, S100A8, SAMD9L, SEMA3G, SERPINB4, SERPING1, SFN, STAT1, TAGLN, TCN2, TNFSF10, TRIM21, TRIM22, TXN, TXNIP, UBC, UBE2L6, XAF1, ZBTB16, ZYX

Column: 12943_2021_1419_MOESM10_ESM.xlsx-C21_DC-3-Unnamed_0; 12943_2021_1419_MOESM10_ESM.xlsx-C21_DC-3-Gene
Caption: 6 A, Table 1. T-cell subsets contained generally comparable cell counts in early-stage MF (**9**)  Additional file 10: Table S9
Genes (133): A2M, ACTB, ACTG1, AHNAK, ANXA11, AOC1, APP, ATP1B3, ATP5F1D, BCL2A1, BID, BLVRA, CARD16, CCL17, CCL19, CCL2, CCL22, CDKN1A, CHCHD10, CNBP, CNN2, COTL1, COX5A, CST3, CTSH, CTSS, CXCL10, CXCL11, CXCL14, DMKN, DNAJA1, DUSP2, EEF1A1, EEF1G, EEF2, EIF3H, FYB1, G0S2, GBP1, GBP2, GIMAP4, GNB2, GNLY, GPR157, GPX4, GRINA, GSTP1, HLA-A, HLA-DQA1, HLA-DQB1, HLA-G, HNRNPA1, ID2, IFNGR1, IKZF1, ITM2B, KRAS, KRT1, KRT10, KRT14, KRT16, KRT17, KRT5, KRT6A, KRTDAP, KTN1, KYNU, LAMP3, LDHB, LGALS1, LGALS7, LGALS7B, LIMD2, LMO4, LSP1, LY6D, MAL, MARCKS, MARCKSL1, MCUB, MT-CO2, MT-ND4L, MZT2B, NFKBIA, NICOL1, PABPC1, PDCD1LG2, PERP, PFN1, PGLS, PIM2, PLAAT3, PLEK, PPM1G, PRELID1, PSME1, PTMS, RAC1, RBM17, REL, RELB, RPL3, RPL4, RPS26, RPS27L, RPS29, RRBP1, S100A10, S100A2, S100A4, S100A6, S100A7, S100A8, S100A9, SEC61B, SERPINB9, SERPINF1, SFN, SH3BGRL, SLC7A11, SMC4, SOCS1, SPIB, TMEM176A, TMEM176B, TSC22D3, TUBA1C, TUBB, TUBB6, TXN, UBD, YWHAH, ZEB2

Column: 12943_2021_1419_MOESM10_ESM.xlsx-C22_TC-8-Unnamed_0; 12943_2021_1419_MOESM10_ESM.xlsx-C22_TC-8-Gene
Caption: 6 A, Table 1. T-cell subsets contained generally comparable cell counts in early-stage MF (**9**)  Additional file 10: Table S9
Genes (13): ATP5F1D, CCR7, CD7, CTSW, CYSTM1, FTH1, HLA-A, HLA-B, HLA-C, IFITM3, IVNS1ABP, RPS27A, S100A9

Column: 12943_2021_1419_MOESM10_ESM.xlsx-C23_TC-7-Unnamed_0; 12943_2021_1419_MOESM10_ESM.xlsx-C23_TC-7-Gene
Caption: 6 A, Table 1. T-cell subsets contained generally comparable cell counts in early-stage MF (**9**)  Additional file 10: Table S9
Genes (212): A1BG, ACTA2, ACTB, ACTN4, ADGRG1, AKR1C3, ANXA1, ANXA5, APP, APRT, AREG, ARHGDIB, ARHGEF12, ARPC1B, ATF5, ATP1B1, ATP5F1B, ATP5F1D, ATP8B4, B2M, BAIAP3, CAPG, CAST, CCL1, CCL20, CCND2, CCR7, CD226, CD247, CD3E, CD7, CD9, CLEC2B, CORO1A, CORO1B, COX4I1, COX6C, CPM, CRIP1, CRTAM, CSF1, CSF2, CST3, CTNNA1, CTSW, CXCL14, CXCL8, CXCR6, CYBA, DMKN, DSP, DUSP2, EEF1A1, EEF1G, EEF2, EGLN3, EIF3E, ELOB, EML4, EMP1, EPHX2, EWSR1, FOS, FOXP3, FUS, FXYD7, FYB1, GIMAP4, GIMAP7, GNG13, GNG4, GNLY, GPX4, GSTP1, GTSF1, GZMB, HILPDA, HLA-A, HLA-B, HLA-C, HLA-DRA, HLA-DRB1, HNRNPA1, HOPX, HPGD, HSPB1, ID2, IFI27, IFITM3, IGFL2, IKZF2, IKZF3, IL26, IL2RA, INHBA, ITM2B, ITPR1, JAML, JUND, KIR2DL1, KIR2DL3, KIR3DL2, KLF6, KLRB1, KRT1, KRT10, KRT14, KRT16, KRT17, KRT5, KRT6A, KRTDAP, KTN1, LAT, LDHB, LGALS1, LGALS3, LGALS7, LGALS7B, LIMD2, LMNA, LPAR6, LY6D, MAL, MAP3K8, MGST3, MT-ND4L, MTSS1, NFKBIA, NINJ2, NKG7, NTRK2, PABPC1, PAGE5, PASK, PHTF2, PIM2, PIM3, PKM, PLP2, PPIA, PPP3CA, PRDX1, PRF1, RABAC1, RAC1, RACK1, RGS1, RGS2, RPL10A, RPL13, RPL15, RPL23A, RPL29, RPL30, RPL37, RPL4, RPL5, RPL7, RPL8, RPS15A, RPS18, RPS2, RPS21, RPS24, RPS25, RPS26, RPS27, RPS27A, RPS29, RPS3A, RPS4X, RPS4Y1, RPS6, RPS7, S100A10, S100A2, S100A4, S100A6, S100A7, S100A8, SAMSN1, SARAF, SEC61B, SEPTIN10, SFN, SIRPG, SLC25A6, SOD1, SPNS1, STAT4, STAT5A, STK17B, SUSD4, SYTL3, TAGLN, TCF4, TCF7, TMEM243, TMSB4X, TNFRSF18, TNFRSF1B, TNFRSF9, TPST2, TXN, TYMP, TYROBP, UBE2I, VIM, XCL1, XCL2, ZYX

Column: 12943_2021_1419_MOESM7_ESM.xlsx-Clustermarker_MF318-Unnamed_0; 12943_2021_1419_MOESM7_ESM.xlsx-Clustermarker_MF318-gene
Caption: patch and plaque lesions harbored comparable cell clusters and numbers (Fig. 5 B-C, Table S**6**)  Additional file 7: Table S6
Genes (198): ABI3BP, ACKR1, ACTA2, ACTR3B, ADH1B, ADIRF, AIF1, APOD, APOE, AQP1, BCAN, BCL2A1, C1QA, C1QB, C1QC, C1S, C1orf54, C3, C5AR1, CALD1, CALML5, CAPN3, CAVIN2, CCDC80, CCL14, CCL18, CCL19, CCL21, CCL27, CCL4, CCL4L2, CCL5, CD1C, CD3D, CD52, CD7, CD74, CD79A, CD83, CD8A, CDK1, CENPF, CFD, CLEC10A, CLEC3B, COL17A1, COL1A1, COL1A2, COL3A1, COL6A3, CORO1A, CPVL, CRTAM, CST3, CST7, CTSK, CTSW, CXADR, CXCL12, CXCL14, CXCL8, CXCR4, DCN, DCT, DMKN, DNASE1L3, DSP, DST, DUT, EEF1A1, ENG, EREG, F13A1, FABP4, FCER1A, FCER1G, FCN1, FTL, FXYD5, G0S2, GAPDH, GNLY, GPM6B, GTSF1, GZMA, GZMB, GZMH, GZMK, H4C3, HCST, HLA-DPA1, HLA-DPB1, HLA-DQA1, HLA-DQB1, HLA-DRA, HLA-DRB1, HMGB2, IFITM2, IL1B, IL32, IL7R, IRF8, KIT, KRT1, KRT10, KRT14, KRT15, KRT17, KRT2, KRT5, KRT6A, KRTDAP, LGALS7, LGALS7B, LUM, LY6D, LYVE1, LYZ, MCM5, MCM7, MFAP5, MGP, MIF, MITF, MLANA, MMP9, MMRN1, MS4A1, MS4A6A, MT-CO1, MT-CO2, MT-CO3, MT1X, MYH11, MYL9, NBAS, NKG7, NTS, NUSAP1, PCLAF, PECAM1, PERP, PI16, PKHD1L1, PLA2G2A, PLAUR, PLP1, PLTP, PLVAP, PMEL, PPIA, PROX1, PTPRCAP, RAMP2, RAN, RERGL, RGS5, RNASE1, RPL30, RPL32, RPL34, RPS12, RPS23, RPS27, RPS27A, RRM2, S100A14, S100A2, S100A4, S100B, SBSN, SELENOP, SERPINA1, SFN, SFRP2, SLC40A1, SLURP1, SPARC, SPARCL1, SRRT, STMN1, TAGLN, TFF3, TFPI, THY1, TIMP1, TM4SF1, TMIGD2, TOP2A, TPM1, TPM2, TSPAN7, TUBA1B, TUBB, TYR, UBE2C, XCL1, XCL2

Column: 12943_2021_1419_MOESM7_ESM.xlsx-DEG_plaque_vs_patch_mal_clone-Unnamed_0
Caption: patch and plaque lesions harbored comparable cell clusters and numbers (Fig. 5 B-C, Table S**6**)  Additional file 7: Table S6
Genes (476): ABHD17A, ACAA2, ACADVL, ACAP2, ACOT7, ACTR3B, ADA, ADGRB2, ADRM1, ADTRP, AKAP9, ALOX5AP, ANK2, ANP32B, ANTKMT, ANXA11, ANXA2, AP1S1, APBB1IP, APOBEC3C, APOBEC3G, APOBEC3H, APP, AREG, ARF5, ARHGAP15, ARHGAP9, ARL2BP, ARL6IP5, ARPC1B, ARPC5L, ATP1A1, ATP1B3, ATP2B4, ATP5F1B, ATP5F1D, ATP5MC1, ATP5MC3, ATP5MF, ATP6V0C, ATP6V0E2, ATP6V1F, BANF1, BATF, BAX, BID, BIRC3, BSG, BST2, BTG2, BUD23, C1QBP, C1orf162, CALM1, CALR, CAPG, CARD19, CCDC85B, CCL5, CCR6, CCT2, CCT3, CCT5, CCT8, CD247, CD3E, CD5, CD63, CD69, CD70, CD74, CD82, CD9, CDIP1, CDKN1A, CDKN1B, CGAS, CIAO1, CIAO2A, CISD3, CITED2, CLDND1, CLIC1, CLU, CMC1, COMTD1, COPS6, CORO1B, COX5A, CREM, CRIP1, CST3, CST7, CSTB, CTSC, CTSH, CTSW, CXCR4, CYC1, CYP51A1, CYRIB, DBN1, DCTN2, DEK, DGKA, DNAJC2, DRAP1, DTD1, DUSP2, DUT, DYNC2I1, EBP, EEF2, EFHD2, EGLN3, EHD4, EIF4A3, EIF4H, EIF5A, EMD, ENO1, EPS8L2, ESYT2, ETHE1, EVI2B, EZR, FAAP20, FBL, FDX1, FIS1, FKBP5, FLT3LG, FNTA, FOS, FPGS, FTH1, FXYD2, FYB1, GADD45GIP1, GAPDH, GEM, GLIPR1, GLUL, GNB2, GNG2, GNLY, GPBP1, GPI, GPR183, GPSM3, GPX4, GRB2, GRSF1, GTF2I, GTF3A, GUK1, GUSB, GYG1, GZMA, GZMB, GZMH, GZMK, GZMM, HCST, HDAC9, HLA-E, HMGN1, HMGN3, HNRNPAB, HSD3B7, HSP90AB1, HSPA1A, HSPD1, ICAM3, ID2, IDH2, IFI27, IFI27L2, IFITM1, IFITM2, IFNGR1, IFRD2, IKZF3, IL26, IL2RG, IL7R, ILF3, IMPDH2, ING1, IQGAP1, ISG20, ITGAD, ITGB1, ITGB7, ITK, ITM2A, ITM2B, ITM2C, JAK1, JTB, JUNB, KARS1, KDSR, KLF6, KLRC1, KRT81, KRT86, LAGE3, LAMTOR4, LAT2, LCP1, LEPROTL1, LIME1, LITAF, LMNA, LMNB1, LMO4, LOXL1, LPAR6, LRRFIP1, LSM4, LSM7, LTB, LTBP1, LTC4S, LYAR, MACROH2A1, MAP1LC3B, MATK, MBP, MCM5, MCM7, MCRIP2, MCUB, MCUR1, MDH2, ME2, METTL26, MFHAS1, MICOS10, MICU2, MIF, MOSPD3, MPC2, MPG, MPRIP, MPST, MRPL16, MRPL20, MRPL3, MRPL4, MRPL41, MRPL54, MRPS25, MRPS33, MRPS34, MRPS6, MT1F, MT2A, MYC, MYDGF, MZT2A, MZT2B, NAA10, NAA38, NAAA, NBAS, NCBP2AS2, NCOR1, NDFIP1, NDFIP2, NDUFA5, NDUFAB1, NDUFB2, NDUFS6, NDUFS8, NELFCD, NHP2, NICOL1, NINJ1, NKG7, NME1, NOL7, NPM1, NR4A1, NR4A2, NSUN6, NT5C, NUCB2, NUCLEOLIN, NUTF2, OASL, OAZ1, ORAI2, PA2G4, PAG1, PARP3, PCBD1, PDAP1, PDE4D, PDIA3, PDK3, PFN1, PGAM1, PGGHG, PGLS, PGM2L1, PHB1, PHLDA2, PI16, PIGT, PIK3IP1, PILRB, PKM, PKP3, PNP, POLR1H, POMZP3, POP7, PPA1, PPFIBP1, PPM1G, PPP1R10, PPP1R2, PPP2R2B, PRDM1, PRDX1, PRDX4, PRELID1, PREX1, PRF1, PRPF8, PSMA3, PSMA6, PSMA7, PSMB1, PSMB10, PSMB2, PSME2, PTPN6, PTPN7, RAB27B, RAB5IF, RABAC1, RAC2, RALGAPA1, RAN, RANBP1, RBPJ, RCSD1, REEP4, REL, RESF1, RGS10, RGS16, RGS2, RHBDD2, RHEB, RHOC, RNASEH2B, RNF213, RNH1, SAMD3, SAMSN1, SARAF, SASH3, SCML4, SDCBP, SDF2L1, SEM1, SEPTIN7, SERP1, SERPINB9, SF3A2, SFN, SFXN1, SH2D2A, SIGLEC7, SIGMAR1, SIRT2, SLA, SLAMF1, SLC25A38, SLC25A39, SLC27A2, SLC2A3, SLC38A5, SLIRP, SLX9, SMAP2, SMARCB1, SNRNP25, SNRPA1, SNRPD1, SNRPE, SNRPG, SNX10, SNX3, SPATA20, SPNS1, SRGN, SRRM2, SRRT, SSBP1, STARD3NL, STAT1, STRAP, STRN4, SURF4, SYNE2, SYNGR2, SYPL1, SYTL3, TAGLN2, TCF7, TCN1, TESC, TGIF1, THEM4, TIMM13, TLN1, TMEM109, TMEM147, TMEM160, TMEM200A, TMEM273, TMEM91, TMIGD2, TMPRSS3, TMSB10, TNFAIP3, TPI1, TPM4, TPT1, TRAP1, TRAPPC1, TRAPPC5, TRAT1, TRIP6, TSC22D3, TSC22D4, TSEN54, TSHZ2, TSPO, TTC39C, TUBA1A, TUBA1B, TUBA1C, TUBB, TUFM, TXN, TXNIP, TYROBP, UBA2, UBE2D1, UBE2F, UBE2I, UBE2J1, UCK2, UFD1, UQCC2, UQCRFS1, VAPA, VARS1, VDAC1, VIM, VPS26A, YARS1, YBX1, YWHAQ, ZFAND5, ZFP36, ZNF331, ZNF800, ZNHIT1, ZYX

Column: 12943_2021_1419_MOESM18_ESM.xlsx-C0_FB-1-Unnamed_0; 12943_2021_1419_MOESM18_ESM.xlsx-C0_FB-1-Gene
Caption: (Fig. S6A-B, Table S16). Despite complete clinical clearance, general decreases in inflammatory mediators (Tables S**17**)  Additional file 18: Table S17
Genes (535): ABI3BP, ABL2, ACKR3, ACTR3, ADAM12, ADAMTS5, ADAR, ADGRE5, ADH1B, ADI1, ADM, AHNAK2, AHR, AKR1C1, AKR1C2, ALDH2, ALDOA, ANG, ANGPTL2, ANK2, ANKRD28, ANO6, ANPEP, ANXA1, ANXA11, ANXA2, ANXA4, ANXA5, ANXA7, APCDD1, APOD, APOE, AQP1, AQP3, ARHGDIA, ARID5B, ARL6IP1, ATF3, ATP2A2, ATP2B4, ATP5F1E, ATP5ME, ATP5MK, AUP1, AXL, B2M, BAG2, BASP1, BCAP29, BGN, BRD2, BZW1, C12orf57, C12orf75, C1QBP, C1QTNF3, C1R, C1S, C3, CA12, CAPG, CAPN2, CAPS, CAV1, CAVIN3, CCDC85B, CCN1, CCN2, CD109, CD24, CD248, CD44, CD47, CD68, CD70, CD9, CDC42EP2, CDH11, CDH13, CDKN1A, CEP15, CERCAM, CFB, CFD, CFL1, CILP, CIMAP1B, CLEC11A, CLIC1, CLTB, CLU, CMBL, CNN3, CNTN1, COL12A1, COL14A1, COL15A1, COL17A1, COL1A1, COL1A2, COL3A1, COL6A1, COL6A2, COL6A3, COL8A1, COMP, COX7A1, CPB1, CPE, CPZ, CRABP2, CRIP1, CRIP2, CRISPLD2, CRLF1, CRYAB, CSNK2B, CST3, CSTA, CTHRC1, CTSA, CTSB, CTSL, CYSTM1, DCLK1, DDX18, DDX21, DEK, DIAPH2, DKK1, DKK2, DKK3, DMKN, DNAJB1, DNAJC1, DPP4, DPP7, DPT, DSC3, DSG1, DSP, DSTN, DTX3L, DYNC1H1, DYNLT1, DYNLT3, ECM1, EEA1, EEF1A1, EEF1G, EEF2, EFEMP1, EGFR, EIF2AK2, EIF4G2, EIF5A, ELN, EMD, EMP1, EMP3, ENO1, ENPP2, ENTPD1, EPSTI1, ERGIC1, EZR, F3, FABP5, FAP, FAT1, FAU, FBLN1, FBN1, FGF7, FGFR1, FGL2, FHL1, FHL2, FIBIN, FLNA, FLOT1, FMOD, FNDC1, FOS, FOSB, FRMD6, FSTL1, FTL, FXYD3, FXYD5, GADD45GIP1, GALNT15, GAPDH, GAS7, GBE1, GEM, GFPT2, GLIPR2, GLRX, GLUD1, GPC3, GPX3, GRN, GSN, GSTM5, HAS2, HEG1, HES1, HEXB, HIF1A, HK1, HLA-A, HLA-B, HLA-C, HLA-E, HM13, HMCN1, HMGN2, HNRNPK, HOPX, HPGD, HSD3B7, HSP90AA1, HSP90AB1, HSPA1A, HSPA1B, HSPB2, HSPH1, IAH1, ID1, ID2, ID3, IER2, IER3, IFI27, IFI35, IFI44L, IFI6, IFIT1, IFIT3, IFITM1, IFITM3, IGF2R, IGFBP4, IGFBP6, IGFBP7, IL11RA, IL1R1, IL32, IPO5, IRF7, ISG15, ISLR, ITGA11, ITGA5, ITGAV, ITGB1, ITGB5, ITGBL1, ITIH5, ITM2B, JUNB, JUP, KAZALD1, KLF5, KLF6, KRT1, KRT10, KRT14, KRT15, KRT2, KRT5, KRTDAP, LAMA2, LAMC1, LAP3, LBH, LDB2, LDHA, LGALS3BP, LGALS7, LGALS7B, LGR4, LHFPL2, LIMA1, LMCD1, LMNA, LOXL2, LRP1, LRRC32, LRRC59, LRRFIP1, LRRN4CL, LTBP2, LTBR, LUM, LY6D, LY6E, MATN4, MEDAG, MFAP2, MFAP5, MFGE8, MGLL, MGST1, MMP19, MMP3, MOXD1, MPZL1, MRC2, MRGPRF, MRPL41, MRPL52, MSN, MT1E, MT1M, MT2A, MTLN, MVP, MX1, MX2, MXRA8, MYADM, MYH9, MYL9, MYO1D, MYOF, NAAA, NACA, NAMPT, NAV1, NBPF26, NCOR2, NDUFA11, NDUFA13, NDUFB1, NDUFC2, NFATC2, NID1, NME2, NNMT, NPEPPS, NR4A1, NR4A2, NRBF2, NT5C, NT5E, OAS1, OAS2, OLFML2A, P4HA3, P4HB, PAK2, PAM, PAMR1, PAPPA, PARP9, PCOLCE2, PDCD5, PDE4D, PDGFRA, PDGFRB, PDK4, PDLIM4, PDLIM7, PDPN, PENK, PER3, PERP, PET100, PFDN5, PFN1, PGAM1, PGK1, PGLS, PGRMC1, PHGDH, PI16, PIGT, PKDCC, PKM, PLA2G2A, PLEC, PLIN3, PLPP1, PLSCR1, PNRC1, POSTN, PPDPF, PPP1R10, PPP1R15A, PRELP, PRG4, PROCR, PRRX1, PRSS23, PSMB9, PSMC5, PSME1, PSME2, PTGES, PTGFRN, PTGIS, PTPRG, PTX3, PXDN, PYCARD, RAB32, RACK1, RAD23A, RAMP2, RAN, RARRES2, RBMS1, RCN1, REEP5, REV3L, RGCC, RGS16, RHOB, RNASEK, RNF213, ROMO1, RPN1, RRAGA, RSRP1, RUNX1, S100A10, S100A11, S100A14, S100A2, S100A4, S100A6, S100A8, S100A9, SAMHD1, SARAF, SASH1, SCCPDH, SDC2, SDCBP, SDHD, SEC61G, SELENOS, SEMA3B, SERPINE1, SERPINE2, SERPINF1, SERPING1, SERPINH1, SFN, SFRP1, SFRP2, SFRP4, SGK1, SH3BGRL3, SHFL, SHISA5, SIGIRR, SLC39A14, SLIRP, SLIT3, SLPI, SMARCB1, SMIM14, SNRPG, SOD2, SP5, SPAG9, SPARC, SPOCK1, SPON2, SPPL2A, SPTAN1, SRPX, SRPX2, SSC5D, STAT1, STEAP1, STEAP4, STMN2, SUB1, SULF1, SURF4, TAGLN2, TFG, TGFBR2, TGFBR3, THBS1, THBS2, THY1, TIMP1, TIMP3, TMBIM4, TMBIM6, TMCO1, TMED9, TMEM165, TMSB4X, TMT1A, TNC, TNFAIP6, TNFRSF11B, TNFRSF12A, TNFRSF1A, TNXB, TOB1, TPI1, TPM4, TPT1, TSC22D3, TSHZ2, TUBA1C, TUBB2A, TUBB4B, TUBB6, TWIST2, TXNIP, TYMP, UAP1, UBE2L6, UGDH, UGP2, UQCRFS1, VCAN, VCL, VGLL3, VMP1, WDR1, XAF1, XBP1, YBX1, YWHAQ, ZNFX1, ZYX

Column: 12943_2021_1419_MOESM18_ESM.xlsx-C1_TC-1-Unnamed_0; 12943_2021_1419_MOESM18_ESM.xlsx-C1_TC-1-Gene
Caption: (Fig. S6A-B, Table S16). Despite complete clinical clearance, general decreases in inflammatory mediators (Tables S**17**)  Additional file 18: Table S17
Genes (361): ACTB, ADAR, ADGRE5, AHNAK, AHNAK2, AIP, AK4, AKIRIN2, ALDH2, ALDH3A2, ALDH7A1, ALOX5AP, ANXA6, APOE, AQP3, ARHGDIA, ARHGDIB, ARID5B, ARL4D, ARL6IP1, ARPC3, ATF3, ATP5F1E, ATP5ME, B2M, BATF, BCL11A, BST2, BTG1, C19orf33, CA12, CA2, CALML3, CALML5, CAPN2, CAPNS2, CAPZB, CASP8, CAV1, CAVIN1, CBR1, CCDC85B, CCL27, CCND1, CCND3, CCR4, CD2, CD247, CD27, CD37, CD3D, CD3E, CD3G, CD4, CD44, CD5, CD52, CD53, CD7, CD74, CD9, CD99, CDC42SE2, CDHR1, CDKN1A, CFL1, CLCA2, CLDN1, CLEC2A, CLEC2D, CLIC1, COL17A1, CORO1A, COX5A, CRIP2, CRYAB, CST7, CSTA, CTLA4, CTSS, CXADR, CXCL14, CXCR4, CYBA, CYTIP, DAPL1, DAZAP2, DDT, DDX60, DHCR24, DMKN, DNAJA1, DNAJB1, DPP7, DRAP1, DSC1, DSC3, DSG1, DSG3, DSP, DST, DUSP2, DYNLL1, EEF1B2, EEF1G, EFNA1, EFNB1, EGFR, EIF2AK2, EMB, EMP2, EMP3, ENO1, EPSTI1, ESRP1, ETS1, EVPL, EXPH5, FBXW7, FERMT1, FGFBP1, FHL2, FKBP5, FOXP3, FTH1, FXYD3, FXYD5, FYB1, GADD45B, GAPDH, GBP2, GJA1, GLRX, GMFG, GNG12, GPNMB, GPSM3, GSTP1, HBEGF, HCLS1, HCST, HERC5, HEXIM1, HLA-A, HLA-B, HLA-C, HLA-DPA1, HLA-DPB1, HLA-DQA1, HLA-DQA2, HLA-DQB1, HLA-DRB1, HLA-DRB5, HLA-E, HLA-F, HMGN1, HOPX, HOXA9, HSP90AA1, HSP90AB1, HSPA1A, HSPA1B, HSPA6, HSPB1, HSPD1, HSPH1, ICAM3, ID3, IDS, IER2, IER3, IFI35, IFI44L, IFI6, IFITM1, IFITM2, IL18, IL20RB, IL2RA, IL32, IL7R, INTS6, IRF6, ISG15, ISG20, ITGA2, ITGB1, ITK, ITM2A, JUN, JUP, KITLG, KLC3, KLF4, KLF5, KLF6, KLK11, KRT1, KRT10, KRT14, KRT15, KRT2, KRT5, KRTDAP, LAMB3, LAT, LCP2, LDHB, LEPROTL1, LGALS1, LGALS7, LGALS7B, LGALS9, LIMD2, LMNA, LRRFIP1, LSP1, LY6D, LY6E, LYPD3, MAFB, MMP28, MPZL2, MT1X, MT2A, MX1, MX2, MYADM, MYL12A, NAAA, NCKAP1L, NDFIP1, NDUFA3, NFIB, NIBAN1, NICOL1, NME2, NR4A1, NSG1, NUPR1, OAS1, OAS2, OASL, PALLD, PBXIP1, PDE3B, PDLIM1, PERP, PET100, PFN1, PGK1, PIM2, PKP1, PLK2, PNRC1, POSTN, PPP1CA, PPP2R3A, PPP2R5C, PPP3CC, PRR13, PSMB10, PSMB6, PSMB8, PSMB9, PSME1, PSME2, PTGS1, PTPN13, PTPRC, PTPRCAP, RAC2, RASSF5, RGS1, RGS10, RHOA, RHOF, RNASET2, RNF213, RSAD2, RTKN2, RTN4, S100A10, S100A14, S100A16, S100A2, S100A4, S100A6, S100A7, S100A8, S100A9, SAMD9, SAMHD1, SARAF, SBSN, SDC1, SELL, SELPLG, SEPTIN6, SEPTIN9, SERP1, SERPINB5, SERPINH1, SFN, SH2D2A, SH3BGRL, SH3BGRL3, SHISA5, SLC25A5, SLC38A2, SLFN5, SNAI2, SOX15, SP100, SPINT2, SPOCK2, SPTSSA, SRGN, STAT1, STK17B, STK4, SYT8, SYTL3, TAGLN2, TENT5A, TFAP2A, TFAP2C, THBD, THEM5, TIGIT, TINCR, TM4SF1, TMEM160, TMEM219, TMEM45A, TMSB10, TMSB4X, TMX4, TNFRSF18, TNFRSF1B, TNFRSF4, TNIP1, TP53AIP1, TP63, TPD52L1, TPM3, TPPP3, TRAF3IP3, TRAPPC1, TRIM29, TSC22D3, TYMP, UBE2D2, UCP2, UFC1, VAV3, VIM, XAF1, ZFP36L1, ZFP36L2, ZNF385A
